Paper: PMC10897182 (part 2 of 2)
Source: Rummagene, which extracts columns of genes from supplementary tables. Genes are given as human symbols even where the study used another organism, and not in the table's order.

Column: 44321_2023_10_MOESM6_ESM.xlsx-Dataset_EV4-T_Gene_names; 44321_2023_10_MOESM6_ESM.xlsx-Dataset_EV4-T_Gene_names_1
Genes (337): PAK2, ILF2, COPB1, ATP5F1C, COL2A1, RPS3A, SCAF8, PDXP, MAT2A, ARRB1, GCN1, ECM2, BCLAF1, SHPK, NAMPT, NME1, STX11, CD27, EIF4A3, CCT6A, UBA7, HAMP, SNAP23, AP1M1, NUP54, ACADVL, TNFRSF1B, DDX46, NUP155, TGFBR3, CDS2, CDV3, TGFB1, RPS8, DSG1, HSPD1, PSAT1, RPL18, SYK, HIBADH, MEGF9, GYPA, VDAC2, RPL37A, IL6R, ADAR, HSPH1, EEF1D, ISOC1, MMP8, FGF23, SIL1, ITLN1, RPL5, MYEF2, ASL, PSMB10, L2HGDH, RPS23, JUP, BID, ILF3, ADAM10, UBAP2L, PTPRZ1, CTSF, CRLF3, SORD, TOMM22, WDR82, ATP6AP1, LSP1, APPL2, KDM3B, TIMD4, EBP, ADAM17, ARL8B, SF3B3, CDHR5, LILRB2, EFEMP2, DDX17, MCM3, ALDH16A1, GXYLT1, RPS5, RBM4, PUF60, FKBP3, SRI, EFTUD2, RASA3, FABP4, GTF2I, PLA2G15, TIA1, COPB2, VAPA, MIF, SEMA4A, MIA3, EML2, TARDBP, HEXB, RPL19, NPM1, BHMT, CMPK1, IL33R, HMOX1, SPINK1, TNFAIP6, RPS9, PRPF6, HCFC1, NPC2, MB, PIK3IP1, LMAN1, TOR1A, ADSS2, RPL7A, SDC1, MFAP4, PARP1, CALCA, AHSP, PRDX4, YBX1, AGRN, PCNA, RPL34, DARS1, GP6, RAB8B, RNPEP, ME1, ITGAL, BST2, FBXO7, HTRA1, CDK1, PFKL, HSPA13, DDX24, SFXN1, NPL, PLOD1, RPL22, PTPMT1, TJP2, FKBP4, USP5, ETF1, CCT5, ALDH2, VMO1, ESYT1, ACLY, ABHD14B, HMBS, FABP1, HLTF, CPS1, NAT10, CAMK1, RPS3, PTBP1, DLL1, HADHA, HMCN2, RFC4, GDA, NUP153, PSTPIP2, PIGR, PLXND1, CNPY2, ANGPTL4, RPL11, ECI1, TNFRSF1A, RPL3, THRAP3, STRAP, DNPEP, PDCD6, GLOD4, PSMB7, RBM14, CPT2, RPRD2, PTX3, XRCC6, KIF4A, ABAT, ELAVL1, DCD, ENTPD5, RPS16, CD226, RPS2, FBL, RPS6, HPD, SMC3, ATF6, PUM2, TPM4, RALY, CARHSP1, SNRNP200, PRDX1, ENDOD1, RPN1, HK3, NAXE, SPN, RETN, GMPR, CHTOP, SEMA7A, CA13, STOM, GBP2, TEK, FUBP3, RANBP2, PILRA, FCGRT, FYB1, RPL15, HNRNPAB, PTPN12, RFC5, ITGA11, SACM1L, NUCB2, HSPA9, FCN1, PSMD5, RPL13A, MMP19, PHB2, PSPC1, CLEC11A, SOD2, RFC3, COL5A1, LMNB1, DCTN2, NNMT, FBLN2, SND1, RPL23, MYLK, DEK, FDPS, HK2, IGDCC4, RAB27B, CSTF1, CSK, HNRNPC, RPL7, CD48, KYNU, EIF4A2, SERPINH1, NUP62, SF3A1, LILRA5, MAZ, ITM2B, VPS13A, CNP, IL1R2, NELL2, MNDA, PDLIM7, IQGAP2, PRPF4, DNAJB11, ACSL3, POU2F1, RHOG, BUB3, KHDRBS1, SIRPB1, PRPF3, PRPF19, S100A12, DNAJC7, COPG1, GALNT10, FOLR2, DSC3, THBS2, PGLYRP1, CHGB, FBP1, SLC25A3, FABP3, IQGAP1, EMILIN1, HSF1, RGS18, PLCB3, CHI3L1, MANF, MGLL, CAD, CAST, PIP4K2A, PLA2G2A, CD300A, RPLP2, TIMM44, EMILIN2, XPO7, AGXT, PDS5A, RPS18, XRCC5, INHBE, RBM39, ATP5PB, MTA2, HBZ, CTSZ, PRPF8, CDHR2, ACAA1, GPT, YARS1, RAC2

Column: 44321_2023_10_MOESM7_ESM.xlsx-Dataset_EV5-Unnamed_3
Genes (545): ACAT2, LMNB1, PGAM1, PSMC1, ACYP1, PREP, CORO7, CNP, FASN, CAPG, SDCBP, SGTA, GLRX, MDH2, NAPRT, TMOD1, PRPSAP1, KPNA4, PGM2L1, DIAPH1, CDC37, PSMC5, ACTR3, GDI1, ITGB2, FLOT2, PTPRC, ABHD14B, P4HB, ANXA6, CD14, ANK1, OLA1, CALR, ACLY, CBR1, COPS6, SLC2A1, HLA-B, PTMA, APEH, SCRN2, HINT1, HMBS, SOD2, EFHD2, SELENBP1, ACP1, ADD1, PPME1, MVP, EEF2, HSPA8, ACTN1, LHPP, PSMB4, MYO1F, HSPA9, STOM, GMPR, ALAD, ELANE, GMFG, HSPB1, HPRT1, UBR4, PRDX6, SH3BGRL3, AK1, RPIA, CAPZB, NACA, ACTR2, RSU1, ARHGDIA, LANCL1, AKR1A1, PSMD4, PGK1, HBM, SERPINB2, CCT5, RNF123, PPA1, ATP6V1G1, PPP2R1A, YWHAE, NPEPPS, GAPVD1, NAMPT, TP53I3, KPNA1, SERPINB1, LTA4H, ATP6V1B2, PRTN3, ERP44, PDCD6IP, HMGB2, FAF1, USP5, MYL4, S100A4, UROD, TLN1, PSMB5, RPSA, NPM1, MPP1, CFL1, PCBP1, PSMA3, GANAB, ATP6V1E1, MTAP, CARS1, DBNL, C9orf40, DPP3, PSMD7, YWHAG, PGD, IDH2, PSMB1, HNRNPU, RAB1A, CCT4, PDXP, SOD1, PTPA, HK3, CDC42, ATG3, XPO7, XPNPEP1, CSE1L, MYH9, CLIC1, PTPN6, SPTB, VTA1, GSTO1, AHSP, HNRNPK, TALDO1, S100A9, S100A11, AP2B1, ALDH1A1, ALDH9A1, GYPA, NME2, PDCD5, PSMB8, LANCL2, PPP1CB, PA2G4, DERA, PFN1, TCP1, MIF, SPTA1, QDPR, FTH1, LAP3, FABP5, LCN2, PRDX5, PSMF1, LCP1, ANXA7, UBA3, PYCARD, RAB10, RETN, NAP1L4, ACTR1A, ACTN4, ALDH16A1, BASP1, COTL1, PSMC2, LGALS3, BLVRA, BOLA2, PSMC6, TXNDC17, HSP90AB1, LDHA, ATP6V1H, LYZ, HSPA5, HBQ1, EZR, ARG1, IFI35, PSMD10, UGP2, YWHAQ, VPS35, PAFAH1B3, CRKL, RAB5C, LDHB, ARHGDIB, CCT8, CPNE3, NUDT5, ADD2, SLC1A5, SNCA, PCNP, CA1, PFAS, PSMB2, EIF2S2, GUK1, DSP, UBAC1, CAPN1, RFESD, USP14, BLVRB, EPB42, FKBP1A, GLO1, PTPN11, SKP1, RUVBL2, HBB, HNRNPH3, BSG, UBE2L3, TKFC, SPTBN1, ADSL, KPNB1, PSMA7, PSMD3, PSMA5, CA3, GNB2, TF, GYPC, ALDOC, APOA1, S100P, NNT, NSF, H4C1, ESD, PSMB7, CAPZA2, RAB14, CSTB, SCFD1, NIF3L1, AARS1, CMBL, CTSC, CUL2, FERMT3, MNDA, RAP1B, HBG1, PFKL, RAP2B, GPI, MPST, NCF4, CCT6A, CRLF3, DDI2, CAND1, RAB5B, YWHAB, IDE, EHD1, GLOD4, PIP4K2A, DNM2, ATP5F1B, REXO2, LASP1, CCT7, CAP1, VIM, WDR1, MAPRE1, STIP1, OXSR1, TMSB4X, GOT1, BPGM, ATP6V1A, AIDA, ISG15, UBE2K, GSR, RAB7A, GGCT, TSN, TUBA1B, APRT, NUTF2, GFUS, PRDX1, UBE2V1, LGALS1, PITHD1, ACTB, NAPA, FN3K, PDIA4, CLTA, UROS, PSMA6, EPB41, NSFL1C, APEX1, MPO, PPIA, TYMP, FBXO7, BLMH, GNB1, AQP1, RDX, FKBP4, GAPDH, GPS1, CA2, TPI1, EIF3J, DMTN, CTSD, G6PD, NT5C3A, PPP1R7, GDI2, NANS, MMP9, TXNRD1, PNP, XPO1, PSMA2, STMN1, YWHAH, VCL, PSMA1, TPM4, ANXA4, TBCA, AHCY, WARS1, PYGL, DDB1, USP15, TUBB, HADHA, NAXE, LXN, RPLP2, IDH1, MVD, ALDH2, GPX1, EEF1G, TAGLN2, ERMAP, CCS, RAD23B, TGM2, ERO1A, MDH1, DNPEP, PSME1, MTHFD1, MYH10, SYNCRIP, UBE2V2, PSMB3, RIC8A, HAGH, GYG1, PGM1, HSP90B1, FAH, NME1, PSMC4, TPM3, EIF4A1, OTUB1, SH3BGRL, BROX, PAFAH1B1, TPP2, AGO2, AP2A1, ANXA5, NUDCD2, DNAJA4, ALB, IPO5, DARS1, NEDD8, PSMD13, DCXR, ANXA3, AZU1, PSME2, PSMD2, PCMT1, TSNAX, GSTP1, PSMD5, CPPED1, ENO2, CUL3, PDIA6, IPO9, GCA, FLOT1, HNRNPF, MAPK1, RNH1, HBD, HSPA4, FSCN1, ENDOD1, CUL1, PSMD9, HEBP1, PSMA4, HLA-A, TPM1, UBE2O, NQO2, GNAI2, ITGA2B, PRDX2, PRKAR1A, ATP2B4, PSMD11, PEBP1, UBE2M, IQGAP1, SH3GLB2, YARS1, HSPD1, S100A12, GCLM, CAT, PAICS, GCLC, CORO1A, MYL6, CYB5A, S100A6, RANBP1, GLRX3, ATIC, CLTC, DNAJB2, COPS7B, PITPNA, CTSG, PGLS, YWHAZ, FLNA, RAD23A, TFRC, ERP29, CYRIB, UCHL3, PPP2CA, ENO1, PSMD1, ANXA1, CCT3, EIF2S1, ANP32A, PKLR, COPS2, PSMC3, TXN, CAPZA1, MSN, YOD1, SLC4A1, PSAT1, VCP, TUFM, LTF, TWF2, PSMG1, PDIA3, ATP5F1A, CCT2, HBA1, GSN, GET3, GSS, CD47, PGM2, TPT1, CAST, CANX, COPS3, HBZ, FH, COPS4, PSMD12, ANXA11, PRPSAP2, DCTN1, RUVBL1, CAPNS1, PRPS1, HBG2, PEPD, UBA1, DCTN2, RAN, PSMD6, PLIN3, PARK7, PITPNB, MTPN, PRMT5, CYB5R3, MYO18A, HSPH1, IPO7, STAM, GLIPR2, TANGO2, PSMB6, PKM, TKT, BID, SRI, TXNL1, S100A8, HSP90AA1

Column: 44321_2023_10_MOESM8_ESM.xlsx-Dataset_EV6-Unnamed_4
Genes (68): PF4, PSMA1, LTA4H, C1R, MPO, LCP1, CAVIN2, PSMB1, VCP, UGP2, PABPC1, HPX, APOA1, PSMA6, PPIB, PSMA5, EZR, COLEC10, PNP, F13A1, B2M, F12, CPN2, SH3BGRL3, VCAN, FERMT3, ACTN1, GCLM, VCAM1, C8A, PSMB5, CTSD, CFL1, NID1, LDHB, ITIH2, TLN1, BCHE, AGT, SERPINE1, PCDH12, KLKB1, PGLYRP2, CFP, H4C1, HSPB1, CTTN, TNC, MTPN, FAH, HSP90AA1, PLIN3, GSS, HSPA4, AHCY, SERPINA3, PRG2, IGFBP1, HPRT1, IGFALS, C3, PON1, GSTP1, PSMA7, CLIC1, PSMA4, TPM3, RSU1

Column: 44321_2023_10_MOESM9_ESM.xlsx-Dataset_EV7-Unnamed_1; 44321_2023_10_MOESM9_ESM.xlsx-Dataset_EV7-Unnamed_48
Genes (15): PSMB3, PSMA4, PSMB1, PSMA3, PSMA6, PSMA5, PSMB8, PSMA2, PSMA1, PSMB6, PSMB10, PSMB4, PSMB2, PSMA7, PSMB5
